Gene lists read by software from the paper's tables and supplementary files (Rummagene). Names were converted to human gene symbols, whatever the organism studied; row order is not kept.

Genes (5): VEGFA CXCL10 CCL2 SERPINE1 IL6
Column: v1.xml-Table_1-Gene

Paper: PMC10191246
